Paper: PMC10717055
Source: Rummagene, which extracts columns of genes from supplementary tables. Genes are given as human symbols even where the study used another organism, and not in the table's order.

Column: 13045_2023_Article_1519.nxml--Target
Caption: Most of the approved ADCs have used a schedule of administration based on a Q**3**  Pharmacokinetic characteristics and schedule of administration of approved ADCs. Information about the FDA-approved medical indication, target and payload is also providedBCMACD30Nectin-4CD33CD22CD19FRaCD79Trop-2Tissue factorHER2
Genes (6): TNFRSF17, CD33, CD19, CD22, TNFRSF8, ERBB2
